Source: Rummagene, which extracts columns of genes from supplementary tables. Genes are given as human symbols even where the study used another organism, and not in the table's order.

Genes (10): TBP PGK1 GSS HPRT1 SESN2 PARP1 SESN1 TNF SOD1 SIRT2
Column: antioxidants-10-00950.nxml--Gene_Name
Caption: cDNA. The primer sequences for the analyzed genes and UPL probes are shown in **Table 1**  List of primers used for real-time PCR analysisControl genesTBPPGK1HPRT1Target genesGSSSODSESN1SESN2NRF2NFKBSIRT2PGC1aPARP1TNFAp53

Paper: PMC8231124
